Paper: PMC8630104
Source: Rummagene, which extracts columns of genes from supplementary tables. Genes are given as human symbols even where the study used another organism, and not in the table's order.

Column: 41418_2021_816_MOESM10_ESM.xlsx-supplementary_table_2-Unnamed_0
Caption: to the expression of RPLP0 and all primer sequences are provided in supplementary Table **2**  Supplementary Table 2
Genes (8): BAD, BAK1, BAX, BBC3, BCL2L11, BCL2L2, BID, MYC
